Gene lists read by software from the paper's tables and supplementary files (Rummagene). Names were converted to human gene symbols, whatever the organism studied; row order is not kept.

Genes (2189): A2M, AAMDC, AARS1, AARSD1, AASDHPPT, ABCB6, ABCC1, ABCC4, ABCE1, ABCF1, ABCG2, ABHD14B, ABHD16A, ABI1, ABRAXAS2, ACAA2, ACADVL, ACAP2, ACAT2, ACHE, ACIN1, ACLY, ACO1, ACO2, ACOT7, ACP1, ACSL1, ACSL3, ACSL4, ACSL5, ACSL6, ACSS2, ACTB, ACTBL2, ACTG2, ACTN1, ACTN4, ACTR10, ACTR1A, ACTR1B, ACTR2, ACTR3, ACY1, ACYP1, ADA, ADD1, ADD2, ADD3, ADGRG3, ADGRG4, ADH5, ADISSP, ADK, ADPRS, ADRM1, ADSL, ADSS2, AFG3L2, AGFG1, AGL, AGO2, AGTPBP1, AHCY, AHNAK, AHSA1, AHSG, AHSP, AIDA, AK1, AK2, AKR1A1, AKR1B1, AKR1C3, AKR1E2, AKR7A2, ALAD, ALB, ALDH16A1, ALDH1A1, ALDH3A2, ALDH3B1, ALDH4A1, ALDH9A1, ALDOA, ALDOC, ALOX5, ALOX5AP, AMPD2, AMPD3, ANAPC1, ANK1, ANK2, ANKFY1, ANKRD13A, ANKRD26, ANKRD28, ANKRD44, ANKRD54, ANO10, ANP32A, ANP32B, ANP32E, ANPEP, ANXA1, ANXA11, ANXA2, ANXA3, ANXA4, ANXA5, ANXA6, ANXA7, AP1B1, AP1G1, AP1M1, AP1S1, AP2A1, AP2A2, AP2B1, AP2M1, AP2S1, AP3B1, AP3M1, AP3S1, APAF1, APBB1IP, APBB2, APEH, APEX1, APIP, APMAP, APOA1, APOB, APOBEC3A, APOD, APOH, APOL3, APRT, AQP1, AQP3, ARCN1, ARF4, ARF5, ARF6, ARFGAP1, ARFIP1, ARG1, ARGLU1, ARHGAP1, ARHGAP17, ARHGAP18, ARHGAP4, ARHGAP45, ARHGDIA, ARHGDIB, ARHGEF18, ARHGEF7, ARIH1, ARIH2, ARL15, ARL2, ARL3, ARL6IP1, ARL6IP5, ARL8B, ARMC8, ARMCX3, ARPC1A, ARPC1B, ARPC2, ARPC3, ARPC4, ARPC5, ARPC5L, ARR3, ARRB1, ARRB2, ART4, ASAH1, ASAP1, ASL, ASPSCR1, ATE1, ATG2A, ATG3, ATG4A, ATG4B, ATG7, ATIC, ATL2, ATL3, ATOSA, ATOX1, ATP11C, ATP1A1, ATP2A2, ATP2A3, ATP2B1, ATP2B4, ATP5F1A, ATP5F1B, ATP5F1D, ATP5IF1, ATP5PB, ATP6AP1, ATP6V0A1, ATP6V0D1, ATP6V1A, ATP6V1B2, ATP6V1C1, ATP6V1D, ATP6V1E1, ATP6V1F, ATP6V1G1, ATP6V1H, ATP7A, ATXN3, AZGP1, AZU1, B2M, BABAM1, BABAM2, BAG1, BAG2, BAG5, BAG6, BANF1, BASP1, BAX, BCAM, BCAP29, BCAP31, BCL2L1, BICDL1, BID, BIN2, BIN3, BKGD, BLMH, BLTP1, BLVRA, BLVRB, BMP2K, BMPR2, BNIP1, BOLA2B, BPGM, BPI, BPNT1, BRCC3, BRD4, BRI3BP, BROX, BRWD1, BSDC1, BSG, BST1, BTF3L4, C10orf67, C11orf68, C1QBP, C2CD2L, C2CD5, C3, C4BPA, C4B_2, C9orf40, CA1, CA2, CA3, CA8, CAB39, CAB39L, CABP2, CACNA1G, CACYBP, CAD, CALCOCO1, CALD1, CALML5, CALR, CALU, CAMP, CAND1, CANX, CAP1, CAPG, CAPN1, CAPN2, CAPN5, CAPNS1, CAPZA1, CAPZA2, CAPZB, CARD6, CARD8, CARHSP1, CARM1, CARS1, CASP14, CASP3, CASP6, CASP8AP2, CAST, CAT, CAVIN2, CBFB, CBR1, CBX3, CC2D1A, CCDC112, CCDC124, CCDC22, CCDC6, CCDC88A, CCNY, CCRL2, CCS, CCT2, CCT3, CCT4, CCT5, CCT6A, CCT7, CCT8, CD177, CD2AP, CD44, CD47, CD53, CD55, CD58, CD59, CD63, CD82, CD99, CDA, CDC34, CDC37, CDC42, CDC50A, CDH23, CDK13, CDK2, CDK6, CDKN2C, CDSN, CDV3, CEACAM5, CEACAM6, CEACAM8, CEP120, CEP290, CEP83, CERT1, CFL1, CHAC2, CHD3, CHI3L1, CHID1, CHMP1A, CHMP1B, CHMP2A, CHMP3, CHMP4A, CHMP4B, CHORDC1, CHPF, CIAO1, CIAO2A, CIAPIN1, CIB1, CIRBP, CISD2, CKAP5, CLC, CLIC1, CLIC2, CLIC4, CLINT1, CLK1, CLNS1A, CLTA, CLTB, CLTC, CLTCL1, CLU, CMBL, CMPK1, CMPK2, CMTM5, CNDP2, CNGB1, CNIH4, CNN2, CNOT1, CNP, CNPY2, CNRIP1, COASY, COBL, COMT, COPA, COPB1, COPB2, COPG1, COPG2, COPS2, COPS3, COPS4, COPS5, COPS6, COPS7A, COPS7B, COPS8, COPZ1, CORO1A, CORO1B, CORO1C, CORO2A, CORO7, COTL1, CP, CPA4, CPNE1, CPNE3, CPOX, CPPED1, CPT1A, CR1, CRADD, CRISP3, CRK, CRKL, CRLF3, CRP, CRYZ, CRYZL1, CS, CSE1L, CSK, CSNK1A1, CSNK2A1, CSNK2A2, CSNK2B, CSRP1, CSTA, CSTB, CTBP1, CTH, CTPS1, CTPS2, CTSA, CTSB, CTSC, CTSD, CTSE, CTSG, CTSS, CTSZ, CTTN, CUL1, CUL2, CUL3, CUL4A, CUL5, CUTA, CUX1, CXCR2, CYB5A, CYB5B, CYB5R3, CYBA, CYBB, CYBRD1, CYCS, CYFIP1, CYRIB, CYTH1, CZIB, DAAM1, DACH2, DARS1, DARS2, DAZAP1, DBI, DBNL, DCAF1, DCAF11, DCAF6, DCAF8, DCD, DCPH1, DCTN1, DCTN2, DCTN3, DCTN4, DCTN5, DCTN6, DCUN1D1, DCXR, DDAH2, DDB1, DDI1, DDI2, DDOST, DDT, DDX17, DDX23, DDX39B, DDX3X, DECR1, DEFA1B, DEFA3, DEFA4, DENR, DERA, DGKA, DHRS11, DHRS7B, DHX15, DHX9, DIAPH1, DIP2B, DIS3, DIS3L2, DKKL1, DLD, DLG1, DMTN, DNAH9, DNAJA2, DNAJA4, DNAJB1, DNAJB11, DNAJB2, DNAJB4, DNAJB8, DNAJC13, DNAJC5, DNAJC6, DNAJC9, DNASE1, DNM1, DNM1L, DNM2, DNM3, DNPEP, DNPH1, DOCK2, DOCK8, DOK3, DPCD, DPM1, DPP3, DPP9, DPYSL2, DSC1, DSG1, DSP, DSTN, DTD1, DTD2, DTYMK, DUS4L, DUSP23, DYNC1H1, DYNC2H1, DYSF, EARS2, ECHDC1, ECPAS, EEA1, EEF1A1, EEF1B2, EEF1D, EEF1G, EEF2, EEFSEC, EFHD2, EHBP1L1, EHD1, EHD3, EIF1AX, EIF2AK1, EIF2B1, EIF2B2, EIF2B3, EIF2B4, EIF2B5, EIF2S1, EIF2S2, EIF2S3, EIF3A, EIF3B, EIF3E, EIF3F, EIF3G, EIF3H, EIF3I, EIF3J, EIF3K, EIF3L, EIF3M, EIF4A1, EIF4A2, EIF4A3, EIF4B, EIF4E, EIF4G1, EIF4H, EIF5, EIF5A, EIF6, ELANE, ELOB, ELOC, EMD, EML2, ENDOD1, ENO1, ENO2, ENO3, ENOPH1, ENOSF1, EPB41, EPB41L1, EPB41L2, EPB42, EPHX1, EPN1, EPRS1, EPS15, EPS15L1, EPX, ERAP1, ERBIN, ERGIC1, ERGIC3, ERI3, ERLIN2, ERMAP, ERO1A, ERP29, ERP44, ESD, ESYT1, ESYT2, ETF1, ETFA, ETFB, ETNK1, EXOC4, EXOC5, EZR, F11R, F13A1, FABP5, FAF1, FAH, FAHD1, FAHD2A, FAM114A2, FARSA, FARSB, FAS, FASN, FBXL3, FBXO7, FCER1G, FCGR3B, FCHO2, FCN1, FCSK, FDPS, FECH, FERMT3, FGA, FGB, FGG, FGR, FH, FHIT, FHL1, FHOD1, FIBP, FIS1, FKBP15, FKBP1A, FKBP2, FKBP3, FKBP4, FKBP5, FLAD1, FLG, FLG2, FLNA, FLOT1, FLOT2, FMNL1, FN3K, FN3KRP, FNBP1L, FNTA, FOCAD, FPR1, FSCN1, FTH1, FTL, FTO, FUBP1, G3BP1, G6PD, GABARAP, GABARAPL1, GABARAPL2, GAK, GALE, GALK1, GALK2, GALM, GALNT11, GALT, GANAB, GAPDH, GAPVD1, GARS1, GART, GATD1, GBE1, GBF1, GBP1, GBP5, GCA, GCHFR, GCLC, GCLM, GDE1, GDI1, GDI2, GET3, GET4, GFUS, GGA1, GGACT, GGCT, GGH, GID8, GIT1, GLIPR2, GLMN, GLO1, GLOD4, GLRX, GLRX3, GLT8D2, GLUL, GMDS, GMFB, GMFG, GMPPA, GMPPB, GMPR, GMPR2, GMPS, GNA13, GNAI2, GNAI3, GNAQ, GNAS, GNB1, GNB2, GNB4, GNG2, GNG5, GNL1, GNPDA1, GNPDA2, GOLGA2, GOLGA3, GOLGA7, GOLGB1, GOLM1, GOLPH3, GOT1, GOT2, GP1BA, GP1BB, GP5, GP9, GPCPD1, GPHN, GPI, GPRIN3, GPS1, GPSM1, GPT, GPX1, GPX4, GRB2, GRHL1, GRHPR, GRIN2B, GRK6, GRN, GSDMD, GSK3A, GSN, GSPT1, GSPT2, GSR, GSS, GSTK1, GSTM1, GSTM2, GSTM3, GSTO1, GSTP1, GSTT1, GSTZ1, GTPBP1, GUCD1, GUCY1B1, GUK1, GUSB, GYG1, GYPA, GYPC, GYS1, H1-0, H1-10, H1-2, H1-3, H1-4, H1-5, H2AC21, H2AC7, H2AX, H2BC10, H2BC11, H3-7, H4C16, HACD3, HADH, HADHA, HADHB, HAGH, HARS1, HBA1, HBA2, HBB, HBD, HBE1, HBG1, HBG2, HBM, HBQ1, HBS1L, HBZ, HCLS1, HDAC1, HDAC2, HDDC2, HDDC3, HDGF, HDHD2, HEBP1, HEBP2, HECTD3, HECTD4, HELQ, HEMGN, HGH1, HGS, HIF1A, HINT1, HK1, HK3, HLA-A, HLA-B, HLA-C, HMBS, HMCN2, HMGB1, HMGB2, HMGB3, HMGN2, HNRNPA1, HNRNPA2B1, HNRNPA3, HNRNPAB, HNRNPC, HNRNPD, HNRNPF, HNRNPH1, HNRNPH2, HNRNPH3, HNRNPK, HNRNPL, HNRNPM, HNRNPR, HNRNPU, HNRNPUL2, HP, HP1BP3, HPCAL1, HPRT1, HRAS, HRNR, HS1BP3, HSD17B11, HSD17B12, HSD17B4, HSP90AA1, HSP90AB1, HSP90B1, HSPA1L, HSPA2, HSPA4, HSPA4L, HSPA5, HSPA8, HSPA9, HSPB1, HSPBP1, HSPD1, HSPH1, HUWE1, HYOU1, IAH1, ICAM3, ICAM4, IDE, IDH1, IDH2, IDH3A, IER3IP1, IFI30, IFI35, IFIT5, IGBP1, IGSF3, IKBIP, IKBKG, IL18, ILF2, ILF3, ILK, IMPA1, IMPACT, IMPDH2, INF2, ING4, INPP5B, INPP5D, IPO11, IPO13, IPO4, IPO5, IPO7, IPO9, IQGAP1, IQGAP2, IQSEC1, IRAK4, IREB2, IRF3, IRGQ, ISG15, ISG20, ISOC1, IST1, ISYNA1, ITGA2B, ITGA3, ITGAM, ITGB1, ITGB2, ITGB3, ITPA, ITSN1, JAKMIP2, JCHAIN, JMJD6, JPH4, JUP, KARS1, KCMF1, KCNAB2, KCNN4, KCNQ2, KCTD12, KDM2B, KDM3A, KEL, KHDRBS1, KIAA0586, KIDINS220, KIF1B, KIF5B, KIF5C, KLC1, KLHL18, KPNA1, KPNA3, KPNA4, KPNA6, KPNB1, KPRP, KRAS, KRT1, KRT10, KRT14, KRT15, KRT16, KRT17, KRT2, KRT5, KRT6A, KRT6B, KRT73, KRT77, KRT78, KRT80, KRT9, LACTB2, LAMP1, LAMP2, LANCL1, LANCL2, LAP3, LARS1, LASP1, LBR, LCMT1, LCN1, LCN2, LCP1, LCP2, LDHA, LDHB, LEPROT, LGALS1, LGALS3, LGALS7B, LGALS9, LGALSL, LHPP, LIMS1, LIN7C, LMAN1, LMAN2, LMNA, LMNB1, LMNB2, LNPEP, LONRF1, LOXL2, LPCAT2, LPCAT3, LPIN2, LRP1, LRPAP1, LRRC20, LRRC40, LRRC47, LRRC57, LRRC59, LRRFIP1, LSM2, LSM4, LSM6, LSP1, LTA4H, LTBP1, LTF, LXN, LYN, LYPLA1, LYPLA2, LYPLAL1, LYZ, LZIC, MACF1, MACROH2A1, MAEA, MAN2C1, MAP1S, MAP2K1, MAP2K2, MAP2K3, MAP2K4, MAP3K20, MAP4K3, MAP4K4, MAPK1, MAPK14, MAPK7, MAPK9, MAPRE1, MAPRE2, MARCKS, MARCKSL1, MARK3, MAT2A, MAT2B, MBLAC2, MBNL1, MBOAT2, MBOAT7, MCMBP, MCTS1, MDH1, MDH2, MDP1, ME2, MED15, MEMO1, MESD, METAP2, METTL26, MFAP1, MFSD2B, MGAM, MGLL, MGST3, MICAL1, MIF, MINDY3, MINPP1, MKRN1, MLEC, MMP8, MMP9, MMRN1, MMS19, MNDA, MOB2, MOB4, MOGS, MOSPD2, MPIG6B, MPO, MPP1, MPP7, MPST, MRE11, MRI1, MRPS30, MSH6, MSN, MSRA, MT-CO2, MTAP, MTHFD1, MTMR12, MTOR, MTPN, MTURN, MVD, MVP, MYBL2, MYDGF, MYG1, MYH10, MYH14, MYH7B, MYH9, MYL4, MYL6, MYL9, MYO18A, MYO1F, NAA10, NAA25, NAA50, NACA, NADK2, NADSYN1, NAE1, NAGK, NAMPT, NANOS3, NANP, NANS, NAP1L1, NAP1L4, NAPA, NAPG, NAPRT, NARS1, NASP, NAXD, NAXE, NBAS, NBEAL2, NCAPD2, NCAPG, NCAPH, NCBP1, NCCRP1, NCEH1, NCF1, NCF2, NCF4, NCKAP1L, NCSTN, NDE1, NDUFS1, NECAP2, NEDD1, NEDD4, NEDD4L, NEDD8, NEK9, NFATC3, NGLY1, NHEJ1, NHERF1, NHLRC2, NIBAN1, NIBAN2, NIF3L1, NIPSNAP3A, NIT1, NIT2, NME1, NME2, NMI, NMNAT3, NNT, NOL4L, NPC2, NPEPL1, NPEPPS, NPL, NPLOC4, NPM1, NPTN, NQO2, NR2C2AP, NRBP1, NRDC, NSF, NSFL1C, NT5C, NT5C2, NT5C3A, NUBP1, NUBP2, NUCB2, NUCLEOLIN, NUDC, NUDCD1, NUDCD2, NUDCD3, NUDT1, NUDT16, NUDT2, NUDT3, NUDT4, NUDT5, NUMA1, NUP205, NUP43, NUP93, NUTF2, OARD1, OAT, OGDH, OGFR, OLA1, OLFM4, OPTN, ORM1, OSBP2, OSGEP, OSTF1, OTUB1, OTUB2, OTUD6B, OTULIN, OXSR1, P4HB, PA2G4, PAAF1, PABPC1, PACSIN2, PADI2, PADI4, PAFAH1B1, PAFAH1B2, PAFAH1B3, PAICS, PAIP1, PAK2, PALS2, PANK2, PANK4, PARK7, PARP10, PARVB, PAXX, PBK, PCBD1, PCBD2, PCBP1, PCBP2, PCMT1, PCNP, PCTP, PCYT2, PDAP1, PDCD10, PDCD5, PDCD6, PDCD6IP, PDE12, PDE4DIP, PDIA3, PDIA4, PDIA6, PDLIM1, PDLIM7, PDPK1, PDXK, PDXP, PEBP1, PECAM1, PEF1, PEPD, PERP, PF4, PFAS, PFDN2, PFDN4, PFDN5, PFKL, PFKM, PFKP, PFN1, PGAM1, PGD, PGK1, PGLS, PGLYRP1, PGM1, PGM2, PGM2L1, PGM3, PGP, PGRMC2, PHB1, PHB2, PHKA2, PHKB, PHLDB1, PHPT1, PI4K2A, PICALM, PIEZO1, PIK3AP1, PIK3C2G, PIK3R1, PIK3R4, PIN1, PIN4, PIP, PIP4K2A, PIP4P1, PIP5K1A, PIR, PITHD1, PITPNA, PITPNB, PKLR, PKM, PKN1, PKP1, PLAA, PLBD1, PLCB3, PLCG2, PLEC, PLEK, PLEKHF2, PLIN3, PLP2, PLPBP, PLS1, PLSCR1, PLSCR4, PLXNB1, PLXNC1, PML, PMM2, PNP, PNPLA6, PNPO, POF1B, POLR3A, POLR3E, PPA1, PPA2, PPBP, PPCDC, PPCS, PPIA, PPIAL4A, PPIB, PPIH, PPIL1, PPIL3, PPIL4, PPIP5K2, PPM1A, PPM1B, PPM1F, PPM1N, PPME1, PPP1CA, PPP1CB, PPP1R11, PPP1R7, PPP2CA, PPP2CB, PPP2R1A, PPP2R1B, PPP2R2A, PPP2R5A, PPP2R5B, PPP2R5D, PPP3CA, PPP4C, PPP4R1, PPP5C, PPP6C, PPP6R1, PPP6R2, PPP6R3, PRDX1, PRDX2, PRDX3, PRDX4, PRDX5, PRDX6, PREP, PRG2, PRG3, PRKAA1, PRKACA, PRKAG1, PRKAR1A, PRKAR2A, PRKCD, PRKCSH, PRMT1, PRMT5, PRNP, PRPS1, PRPS2, PRPSAP1, PRPSAP2, PRRC1, PRSS1, PRSS3, PRSS57, PRTN3, PRUNE1, PRXL2B, PSAP, PSAT1, PSD3, PSMA1, PSMA2, PSMA3, PSMA4, PSMA5, PSMA6, PSMA7, PSMB1, PSMB10, PSMB2, PSMB3, PSMB4, PSMB5, PSMB6, PSMB7, PSMB8, PSMB9, PSMC1, PSMC2, PSMC3, PSMC4, PSMC5, PSMC6, PSMD1, PSMD10, PSMD11, PSMD12, PSMD13, PSMD14, PSMD2, PSMD3, PSMD4, PSMD5, PSMD6, PSMD7, PSMD8, PSMD9, PSME1, PSME2, PSMF1, PSMG1, PSMG2, PSMG3, PSMG4, PSPH, PSTPIP2, PTBP1, PTGES3, PTGR1, PTMA, PTP4A1, PTPA, PTPN1, PTPN11, PTPN23, PTPN6, PTPN7, PTPRC, PTPRJ, PTRHD1, PTX3, PUDP, PURA, PURB, PWP1, PYCARD, PYCR3, PYGB, PYGL, PYM1, QARS1, QDPR, QNG1, R3HDM1, RAB10, RAB11B, RAB11FIP1, RAB14, RAB15, RAB18, RAB1A, RAB1B, RAB21, RAB27A, RAB27B, RAB2A, RAB2B, RAB31, RAB32, RAB35, RAB3GAP1, RAB3GAP2, RAB3IL1, RAB4B, RAB5A, RAB5B, RAB5C, RAB6A, RAB6B, RAB7A, RAB8A, RAB8B, RABEP1, RABGAP1L, RABGGTA, RABGGTB, RABL6, RAC1, RAC2, RACK1, RAD23A, RAD23B, RAG2, RALA, RALB, RAN, RANBP1, RANBP10, RANBP2, RANBP3, RANGAP1, RAP1A, RAP1B, RAP2A, RAP2B, RAPGEF2, RARS1, RBBP4, RBBP7, RBFOX3, RBKS, RBM8A, RBMX, RBX1, RCSD1, RDH11, RDX, RECQL, REEP5, RELA, RER1, RETN, RETREG2, REXO2, RFESD, RGS10, RHAG, RHCE, RHD, RHOA, RHOG, RHOT2, RIC8A, RIDA, RILP, RNASE2, RNASE3, RNF114, RNF121, RNF123, RNF126, RNF14, RNF213, RNF40, RNF7, RNH1, RNPEP, RO60, ROCK1, ROCK2, RP2, RPA2, RPE, RPIA, RPL10, RPL10A, RPL11, RPL12, RPL13, RPL15, RPL17, RPL18, RPL22, RPL23, RPL26, RPL27A, RPL30, RPL32, RPL35A, RPL37A, RPL4, RPL5, RPL6, RPL7, RPL7A, RPL8, RPLP0, RPLP1, RPLP2, RPN1, RPN2, RPS12, RPS13, RPS15, RPS15A, RPS16, RPS17, RPS18, RPS2, RPS20, RPS23, RPS25, RPS28, RPS3, RPS3A, RPS4X, RPS6, RPS6KA1, RPS6KA3, RPS6KB2, RPS7, RPS8, RPS9, RPSA, RPTOR, RRAGC, RRAS, RRM1, RSU1, RTCA, RTCB, RTN3, RTN4, RUFY1, RUFY2, RUVBL1, RUVBL2, RWDD1, S100A11, S100A12, S100A4, S100A6, S100A8, S100A9, S100P, SACM1L, SAMHD1, SAR1B, SARS1, SBF1, SBSN, SCAMP1, SCAMP2, SCAMP4, SCCPDH, SCFD1, SCRN1, SCRN2, SCRN3, SCYL1, SCYL2, SDCBP, SDF2L1, SEC11A, SEC13, SEC14L2, SEC14L4, SEC22B, SEC23A, SEC23IP, SEC31A, SEC62, SELENBP1, SELENOF, SELENOO, SELENOT, SELP, SEMA7A, SENP8, SEPHS1, SEPSECS, SEPTIN11, SEPTIN2, SEPTIN6, SEPTIN7, SEPTIN8, SERPINA1, SERPINA3, SERPINB1, SERPINB10, SERPINB12, SERPINB2, SERPINB3, SERPINB6, SERPINB9, SERPINH1, SET, SFN, SFPQ, SGTA, SH3BGRL, SH3BGRL2, SH3BGRL3, SH3GL1, SH3GLB1, SH3GLB2, SHMT1, SHOC2, SHPK, SHROOM3, SIN3B, SIRPB1, SIRT2, SKIC2, SKIC3, SKIC8, SKP1, SLC12A6, SLC14A1, SLC16A1, SLC25A10, SLC25A24, SLC25A3, SLC25A5, SLC29A1, SLC2A1, SLC2A3, SLC2A4, SLC30A1, SLC30A6, SLC31A1, SLC37A4, SLC3A2, SLC40A1, SLC43A1, SLC43A2, SLC43A3, SLC44A4, SLC4A1, SLC4A8, SLCO2A1, SLCO5A1, SLFN14, SLK, SMC1A, SMC2, SMC4, SMIM1, SMIM24, SMS, SMYD5, SNAP23, SNCA, SND1, SNF8, SNRNP70, SNRPE, SNX1, SNX12, SNX15, SNX2, SNX22, SNX25, SNX3, SNX5, SNX6, SNX9, SOD1, SOD2, SON, SORD, SPAG9, SPARC, SPART, SPCS2, SPCS3, SPTA1, SPTAN1, SPTB, SPTBN1, SQOR, SRGN, SRI, SRM, SRP14, SRP68, SRP72, SRRT, SRSF1, SRSF2, SRSF3, SRSF7, SRXN1, SSB, SSBP1, SSH2, SSR1, SSR4, ST13, STAG2, STAM, STAMBP, STAT1, STAT3, STAT5B, STAT6, STIP1, STK10, STK24, STK38, STK4, STMN1, STOM, STRADB, STRAP, STRN, STRN3, STX11, STX12, STX2, STX4, STX5, STX6, STX7, STXBP2, STXBP3, SUGT1, SULT1A1, SUMO1, SUMO3, SUPT5H, SURF4, SWAP70, SYAP1, SYK, SYNCRIP, SYNE1, SYNGR2, SYNJ1, SYNPO2, SYPL1, SYTL4, TAB1, TAF15, TAGLN2, TALDO1, TANGO2, TAOK3, TAP1, TAP2, TAPBP, TARDBP, TARS1, TATDN1, TBC1D13, TBC1D15, TBC1D17, TBC1D24, TBC1D7, TBCA, TBCB, TBCD, TBCEL, TBXAS1, TCEA1, TCEAL2, TCN1, TCP1, TDRD9, TEKTL1, TERF2IP, TES, TESC, TF, TFG, TFRC, TGFBR3, TGM1, TGM2, TGM3, THBS1, THBS4, THEM6, THG1L, THOP1, THTPA, TIPRL, TJP2, TKFC, TKT, TLCD4, TLN1, TLN2, TM9SF2, TM9SF3, TMBIM1, TMCC1, TMCC2, TMCO1, TMED10, TMED2, TMED4, TMED5, TMED7, TMED9, TMEM167A, TMEM222, TMEM237, TMEM50B, TMEM63B, TMOD1, TMPO, TMT1A, TMX1, TMX3, TNPO1, TNPO2, TNPO3, TNS1, TOLLIP, TOM1, TOR1AIP1, TP53I3, TPD52L2, TPI1, TPM1, TPM3, TPM4, TPMT, TPP1, TPP2, TPR, TPT1, TRABD2A, TRANK1, TRAP1, TRAPPC3, TREML1, TRIM10, TRIM21, TRIM25, TRIM58, TSC22D4, TSG101, TSLIG1, TSN, TSNAX, TSPO, TSSK1B, TTC1, TTC21A, TTC38, TTLL12, TTN, TTPAL, TUBA1C, TUBA4A, TUBA4B, TUBA8, TUBAL3, TUBB, TUBB1, TUBB2A, TUBB4B, TUBGCP2, TUFM, TUT7, TWF2, TXN, TXN2, TXNDC17, TXNDC5, TXNL1, TXNRD1, TYMP, UBA1, UBA3, UBA5, UBA52, UBA6, UBA7, UBAC1, UBAP2, UBE2D2, UBE2F, UBE2H, UBE2I, UBE2K, UBE2L3, UBE2M, UBE2N, UBE2O, UBE2V1, UBE2V2, UBE2Z, UBE3A, UBE3C, UBE4A, UBE4B, UBFD1, UBL4A, UBL7, UBQLN1, UBQLN2, UBR1, UBR4, UBXN1, UCHL3, UCHL5, UFC1, UFD1, UFM1, UGGT1, UGP2, ULK3, UMPS, UNC13D, UNC80, UQCRB, UQCRC1, UQCRC2, URM1, UROD, UROS, USO1, USP11, USP14, USP15, USP19, USP24, USP25, USP47, USP5, USP7, USP9X, USP9Y, UTP25, VAC14, VAMP3, VAMP8, VAPA, VAPB, VARS1, VASP, VAT1, VBP1, VCL, VCP, VCPIP1, VDAC1, VDAC2, VDAC3, VIM, VMA22, VPS13A, VPS13C, VPS25, VPS26B, VPS28, VPS29, VPS35, VPS36, VPS37A, VPS37C, VPS45, VPS4A, VPS4B, VSIR, VTA1, VWF, WARS1, WBP2, WDFY1, WDR1, WDR26, WDR37, WDR44, WDR45, WDR77, WDR81, WDR91, WIPI1, WIPI2, WNK1, XIRP2, XK, XPNPEP1, XPNPEP3, XPO1, XPO4, XPO7, XPOT, XRCC1, XRCC5, XRCC6, YARS1, YBX1, YBX3, YIPF5, YKT6, YOD1, YWHAB, YWHAE, YWHAG, YWHAH, YWHAQ, YWHAZ, ZC3H14, ZC3H7A, ZC3HAV1, ZDHHC20, ZNF207, ZNF350, ZNF419, ZNF839, ZYX, ZZEF1
Column: mmc2.xlsx-Human_proteins-T_Genes

Paper: PMC13682175
